Paper: PMC9152435
Source: Rummagene, which extracts columns of genes from supplementary tables. Genes are given as human symbols even where the study used another organism, and not in the table's order.

Column: Table7.XLSX-Sheet1-Supplementary_Table_7_Co-expression_relationships_between_DEGs_and_post-transcription_modification_writers
Caption: Click here for additional data file
Genes (363): HPCAL4, OSMR, ARHGAP44, OLFML3, SRPX2, SP100, C3, ADPRH, LILRB1, AIF1, LRRN4CL, SOD2, SGSM1, SCIN, NIBAN1, CAPG, ALOX5AP, SNX20, DENND2D, LCP2, PDZD4, PIK3R6, TMSB4X, PPP2R2C, CD300A, ARHGAP15, CRB2, ZDHHC12, CHD5, UCP2, CLEC2B, CD58, ANXA1, RNF135, NAP1L2, PIK3R5, JPH3, SMIM10L2B, LMO2, LSP1, SLA, CD2, C1RL, PLAAT4, TYROBP, FNDC3B, GMFG, MAPK8IP2, LPAR6, REPS2, HLA-DOA, HLA-DPA1, SERPINH1, ITGB2, LST1, ELK3, VAMP8, TMBIM1, GLIPR1, CD44, CPVL, RUNX2, CPEB3, C1orf115, CYTH4, B2M, APBB1IP, GNGT2, DIRAS3, SP140L, GPR65, LAPTM5, CASP4, EMP3, RNASE2, EPHB6, FXYD5, C1QC, EPHA10, FAS, PLBD1, CD300LF, MTMR11, CLEC7A, BACE2, NPC2, PLAU, S100A11, FUCA2, C3orf80, OSCAR, AHR, FGL2, PLEKHA4, TRIM38, FCGR2A, KCNE3, NFAM1, GSDMD, HCLS1, HFE, RBMS1, CD151, S100A6, C1R, SERPINB8, SQOR, APOBEC3G, NCF4, SCIMP, APOL6, PPP1R3B, MYD88, CD4, CSMD3, NCF1, VAMP5, ANG, HLA-DPB1, CASP1, WWTR1, SULT4A1, PLB1, HLA-C, SWAP70, TSPOAP1, PYGL, TNC, RUNDC3A, LGALS1, NAP1L3, TUBA1C, PLK3, C1QA, ITGA3, ARHGAP9, PYCARD, C1QB, TAGLN2, ADA2, TNFRSF14, CIITA, SYNPR, CARD16, FRRS1L, RNASE6, HLA-DRB5, STEAP3, ITGAL, VAV1, CSTA, CACNA1B, PSMB9, INAFM1, PIK3CG, PACSIN1, LILRB4, ST8SIA4, STXBP2, SEC24D, BATF, GIMAP2, SASH3, CPNE5, VIM, RAC2, ANXA2, TMEM130, SNAP91, SPOCD1, FOSL2, ARPP21, PHF24, HGF, DOC2A, FES, MUC1, DLGAP2, HLA-DRB1, PROS1, NCKAP1L, CSF2RB, FHL3, FCER1G, CD74, C1S, ALPK1, TNFRSF1B, GLMP, RGS4, IGFBP7, FAM114A1, BTK, JAK3, CYBA, LHFPL2, IQGAP1, HLA-DMA, ABCC3, RAB32, PTPRC, C2, C4B, MCF2, SIGLEC9, CAMSAP3, TIPE2, ARHGDIB, KCNJ3, CP, SHANK2, CSF3R, CD276, SERPING1, ARHGAP25, RNASET2, SLC7A7, PDCD1LG2, MAN1C1, PLSCR1, KSR2, CTSC, NFATC2, TCIRG1, TCIM, DPYD, EPCIP, HSD3B7, RPS6KA1, CTSZ, HLA-A, MMP14, ITPKC, INPP5D, SPN, LAT2, CFI, EMILIN1, NEXN, HCK, GNG5, KCNJ4, FAM81A, SPI1, MS4A6A, IGSF6, FLNA, LOXL2, SIGLEC7, IL13RA1, MYL12A, EVA1B, MRC2, RFTN1, TBXAS1, PLP2, CYTIP, GAPT, CTSS, STAT5A, APOBEC3C, CD300C, MAL2, MVP, ARHGAP30, RUNX1, P3H2, DTL, STX1A, MYOF, CD86, PARP9, HLA-B, CMTM7, ATP6V1G2, CCR5, ARL11, IL18, GZMA, APLNR, RBFOX1, HLA-DMB, S100A10, FAM20C, BCL2L12, ALOX5, DOCK2, PTPN6, HSF4, MCUB, LY86, HLA-DRA, GALM, LGALS3BP, LYN, HAVCR2, SERPINI1, HLA-DQB1, FBLN5, DEF6, NAPB, CD53, GLIS3, PTGER4, TRIP6, LAIR1, HRH1, EMB, SYK, TFEC, HDHD3, PRSS23, CASP6, HLA-DQA1, ACTN1, NMI, DOK3, BTBD19, TLR2, COLEC12, CAVIN1, BTN2A2, MILR1, SERPINA1, DNM1, SLC17A7, SLC15A3, ABI3, RUNX3, NAMPT, LY96, FCGR3A, TLR3, ARPC1B, ST14, GPSM3, PARVG, REEP4, MSN, TMEM37, MYO1F, LTBR, TLR1, FTL, LRRC25, NEK6, CASP8, FERMT3, GNG12, TNFRSF1A, MSR1, PCED1B, CLIC1, LAP3, SERPINB1, PDIA4, S100A4, CYBB, HLA-F, EHD2, RCAN1, SIRPB2, CHI3L2

Column: Table7.XLSX-Sheet1-Unnamed_1
Caption: Click here for additional data file
Genes (13): ZC3H13, NUDT21, CPSF4, CFI, CPSF3, VIRMA, CPSF1, CLP1, PABPN1, WTAP, METTL16, METTL3, RBM15

Column: Table4.XLSX-Sheet1-Supplementary_Table_4_Gene_Significance_GS_and_Module_Membership_MM_values_of_genes_in_main_modules
Caption: Click here for additional data file
Genes (920): PIK3R6, DUSP10, TMEM176B, MGARP, H3C10, KIF4A, OLFML1, CHI3L2, HSPB1, GNG12, ITGA2, CYP27B1, FCGR1A, ELFN2, RAD51AP1, TMSB4X, FCGR2A, HLA-DQA1, TNFRSF1A, FAM111A, EN1, SERPINA1, CENPM, ARHGAP25, SLC17A8, FPR1, NTNG2, GAS2L3, CSF3R, DOCK2, LCP2, SCN3A, C1orf54, IFITM10, ESPL1, TSFM, BATF, ARHGAP11A, ARHGAP18, WNT7B, HLA-DQB1, S100A10, HLA-DQB2, CSTA, FXYD5, GAP43, PLCE1, GALNT13, SGO1, STIL, PNMT, STAT5A, CD180, FOXD1, LGALS9, ARID5A, FYB1, EFEMP1, PLD4, COL8A2, EHD2, PYGL, FGFRL1, WWTR1, ANKRD22, ALOX5AP, AVIL, CD69, TNNT1, ANKRD55, SEL1L3, MBNL3, LILRB1, PPP1R3B, CD163, SOCS2, HAVCR2, AEBP1, HLA-DPA1, HLA-DRA, RBM47, EPHB2, NIBAN1, NEXN, PLEKHA4, FILIP1L, UPP1, C1S, PTPN6, RGS16, HK3, PCED1B, THSD4, CHST8, ANTXR2, NCF2, C1QC, TEAD2, TMEM100, SQOR, RNASE6, NALF1, GPR17, RDH10, FAM181A, GCH1, SERPINA5, KIFC1, DNAJC22, INSM2, CENPU, SLC11A1, FCGR3A, DSCAML1, NDC80, CPXM2, TLR10, ANGPTL2, RGR, TMEM119, AHR, COL2A1, SP140L, KIF23, TREM2, TLR2, MT1M, PDLIM4, CAV1, F2RL2, ACTL6B, MAN1C1, CCL2, CHI3L1, WEE1, IGF2, PLAAT4, TMEM255A, DUSP26, CDK1, EGFR, PDGFA, RUBCNL, CDCA7L, GLIPR1, SDC1, DRAXIN, B3GNT7, HOXD10, FPR3, PDIA5, IL13RA1, LGALS1, GLI1, SLC43A3, RNASET2, HDAC4, TMEM37, ARL4C, HIP1R, GFRA1, ASIC1, NFAM1, SCRT2, BUB1B, AURKA, CNPY1, BTN2A2, C3, TMCO4, PLK3, KIF2C, MSLN, FTL, NEK6, HLA-DRB5, AMER3, IGFBP7, KCNIP2, PDIA4, SRPX2, NMUR2, LCNL1, NCKAP1L, FOXM1, IFNLR1, OSCAR, ZNF217, IQGAP1, TRIM67, KNL1, LGALS3, OLR1, SPRY4, RAC2, ITGAL, SLC12A7, HRH1, S1PR3, HCK, CFI, MT1E, NCF1, KLRC3, ZBTB42, MICB, ECE1, COL9A3, CCNA2, CKAP2L, NGFR, HCLS1, APLNR, MILR1, SLC27A3, GADD45A, NOG, H3C6, PTTG1, CD4, SIGLEC10, MMP2, MYT1, EMILIN1, TMEM176A, IBSP, TSPAN31, MTMR11, TK1, TIFA, IL2RG, PDCD1LG2, ALOX15B, EMB, KHNYN, SPC24, APOC2, TEAD4, ST14, EPCIP, TRH, ZYX, IQGAP3, POC1A, KLHDC8A, SIRPB2, FBP1, FCER1A, TUB, CELSR3, HJURP, UBE2C, S100A4, TGFBI, PYCARD, TLR1, ELK3, MEGF11, VWA1, SLC15A3, C3AR1, ARAP3, SERPINB1, FAS, MYH7, TNFAIP2, EVA1B, LTBR, LMO2, DEF6, ECEL1, OLFML3, OSM, IL4I1, TRIM48, LTB, FBLN5, ANG, CA10, LILRA4, COL27A1, CCNB1, CLEC5A, LCP1, TNFRSF14, VAMP5, SMOC1, RNF135, SCIN, SPHKAP, CD300A, GRIA2, MUC1, TMBIM1, FGL2, BTBD19, HPD, ANKRD35, DLL3, CDC6, DENND2D, RCAN1, FN1, C8orf88, GLMP, CTSZ, CDK4, DDIAS, SHISAL2B, CD86, ARSI, ABI3, INAFM1, XKR7, ZC3HAV1L, RCOR2, CCR5, PLK1, NUF2, ADAMTS7, SLC25A43, FANCI, SYK, POPDC1, ARHGAP15, PEAK3, VAV1, HFE, SCN7A, ADA2, PIK3AP1, SACK1D, VEPH1, KCNN4, FGFBP3, FAM20C, FZD2, NCAPG, NCOR2, PLP2, FAM133A, C1RL, TWIST1, GLP1R, TFEC, GBP2, CIITA, NKG7, TNK2, MND1, CENPF, SLC16A3, EXO1, NUSAP1, ITGA3, KIAA0040, CD2, MYBL2, CCER2, LRRTM4, LHX5, DLGAP5, CD300LF, ADPRH, PSMB9, TLR3, CD44, EMILIN2, PLAT, CDKN3, DISP3, SCX, GRIK2, ASF1B, BLACAT1, CXCR4, GPR183, CSDC2, PRAME, REEP4, CASP8, RASL10A, FERMT1, APOBEC3C, HLA-DRB1, OS9, ZFP36, CXCL9, MKI67, THBS4, ARHGAP9, MMP14, S100A3, RHOC, GJB2, CLEC2B, APOL4, LRRN4CL, TIPE2, INPP5D, CRYZ, TNR, LHFPL2, ARPC1B, CHST2, BACE2, CACNG2, LPCAT2, DGKK, EVA1C, COLEC12, STAB1, P3H2, CASP4, APOBEC3G, CENPK, TENT5A, IQGAP2, BMP2, TYROBP, PCDHGB3, CD300C, H2BC11, HOXD9, SLC37A2, CDK6, LAPTM5, NPC2, RTP5, DKK1, MDK, CRTAC1, LILRB2, EN2, APBB1IP, IGFBP5, FCER1G, SCIMP, CD40, SEZ6L, TNFRSF1B, CD302, PTGS1, KIF20A, UNC79, OLFM4, FCGBP, ASPM, SFRP2, DCTD, RNASE2, NCF4, IER5L, RUNX3, CALN1, GABRA3, PIK3R5, GSDMD, SHISA7, CCN4, SPON2, SECTM1, CD274, TENT5B, CD14, HSPB7, SPN, TUBB6, POSTN, BCAT1, NFATC2, ABCC3, DTL, SASH3, HLA-DMA, GINS2, HK2, PRAM1, GPNMB, PDPN, B2M, S100A6, F3, CBLN1, HLA-B, LY86, SPOCD1, ATCAY, ST8SIA4, CDC25C, TYMP, SYTL3, ANK1, G0S2, CCNB2, CHAD, PROM1, TTK, SAMSN1, HCST, LILRB4, IGFBP2, DUSP9, CTSC, PTGFRN, GTSE1, IGSF6, HOXD8, ITPKC, LSP1, SFRP5, STK32B, SPRY1, FAM111B, SOD3, C4B, C1orf162, GLIS3, MXRA5, EMP1, CLIC1, ACP5, DEPDC1B, SKA3, CST7, INSYN2B, ASIC4, LEFTY2, MS4A6A, CEBPD, CDH6, SLN, FAM114A1, CLEC4F, SIGLEC7, JAG1, MICALL2, LY96, CHAF1B, PRSS23, BTK, COL8A1, E2F2, HLA-DQA2, CASP1, TRIM38, PCDHGA10, SERPINB8, CLSPN, TNFRSF19, BCL2A1, HOXC10, CCL5, LRRC25, SOD2, COTL1, PBK, CMTM7, RBPMS, VSIG4, ACTN1, CCL18, VCAM1, LRAT, CENPE, APOL1, FBN3, OTX1, LRATD2, GPR65, SHD, SMIM3, PRF1, SLC47A1, LPAR6, RUNX2, ELF4, ADGRV1, PROS1, BATF3, SLC22A6, CD101, DPY19L1, SCGN, GNGT2, FOXD3, PALM3, SMIM18, GAPT, SMIM45, CSMD3, DPYD, HLA-DPB1, GBP4, TYMS, CASP6, OIP5, ATOH8, SLC1A5, CHEK2, TRIP6, GNLY, LGI2, DENND2A, TGIF1, CD53, TNFSF8, KLRC2, FAM13C, LAT2, BIRC5, KLHL4, PRR36, HLA-G, GIMAP2, CD52, STXBP2, TNC, NNMT, TACC3, ETNPPL, RFTN1, RIPPLY2, TCIM, CLEC7A, SCG3, SWAP70, TGFB2, LAIR1, GJC1, TCEA3, RINL, COL14A1, PCDHGA3, SMPD3, GDF15, LTBP1, CCL8, MYOF, MELK, TBXAS1, CCR1, SIGLEC14, CDK2, CITED1, CALHM6, ADAM28, HLA-DOA, PTGER4, ADAMTSL4, MS4A4A, FREM2, RUNX1, VAMP8, SNX20, HGF, OLFML2B, ALOX5, SHCBP1, HOXC4, ADAMTS14, SLIT1, ARHGDIB, PLBD1, CDKN2C, MFAP2, RGS1, SHOX2, FHDC1, LMNB1, IL9, IL18, ADAMTS15, DDR2, PRLHR, NCAPH, LILRA1, TCIRG1, CD74, KCNE3, RAD54L, UNC93B1, COL22A1, FKBP10, MVP, TNFRSF12A, GPR84, IGFN1, MMP9, CST3, YBX3, CSF2RB, AURKB, RRM2, PLA2G2A, CAPG, LILRA2, MARVELD3, MAP3K7CL, PHLDA2, SRRM3, FKBP5, SLAMF8, SERPING1, CDC20, CYP27A1, SKA1, EVI2B, CLEC18B, RAB32, MMD2, CYTH4, LRRK2, ITGB2, TMT1B, SSC5D, SLFN12, CENPW, SPHK1, ABCC8, BST1, FGFBP2, C1R, XRCC2, THEMIS2, KIF14, ARHGAP30, AMZ1, CARD16, CYBA, BCL2L12, CAV2, C1QB, JAK3, ANXA2R, CYTIP, MMP24, MYO1F, SMC4, H2BC12, CDC45, ITPRIPL1, CCDC92B, SPI1, CDCA8, MSR1, SELL, HOXA10, CTF1, ALDOC, LASP1NB, PLEK, KCNK13, PLB1, ANXA5, CDHR1, FSTL5, TMSB10, KCNJ11, HOXA5, GGACT, ORC1, PIK3CG, ARL11, PI4K2B, SEMA3A, MET, PHETA2, CPVL, GBP1, CAPN5, CD48, RAB42, GALM, FUCA2, IKBIP, HSF4, SLC25A24, DEPP1, SEMA3E, TLR7, LST1, NFE2L3, CTSS, CDCP1, C1QA, SULF1, C20orf204, PCLAF, SERINC2, STK40, RAD51, LRRC55, SLC49A3, GMFG, ECRG4, TFPI, CYBB, WDR62, SLA, RARRES1, BUB1, SFRP4, ADAM19, SERPINF1, IGF2BP2, PODNL1, NEK2, IL1RAP, HOXB2, SERPINA3, TRIP13, FHL3, FAM110B, C2, PIMREG, APOBR, PID1, TROAP, SEZ6L2, ITGB4, SLC7A7, SCRT1, AQP1, HLA-DMB, PTAFR, KCNIP3, MYO16, L1CAM, MEST, INA, ARSJ, STEAP1, DOK3, HMMR, DGCR6, VWC2L, RARRES2, FES, TPX2, AIF1, PSTPIP2, VIPR2, HAPLN1, SOX8, MAST1, PHYHIPL, GNG5, HAMP, CEBPA, SLC44A3, MRC2, GZMA, USH1C, LOXL2, C5AR1, SIGLEC9, ZDHHC22, NSG2, KCNK3, ALPK1, DUSP6, EEF1AKMT3, SPP1, METTL1, CDCA2, TSPO, KLRC4, MCM10, C1QTNF1, CENPA, HLA-A, HACD4, RBP1, RNASE3, TOP2A, RPL39L, LYN, PARVG, CEP55, SKAP2, FABP7, ECT2, FERMT3, DDIT3, ACCS, VIM, PLA2G5, ZFR2, UBD, PSRC1, MS4A7, ARC, CD151, HSD3B7, ZDHHC12, CD37, FLNA, PTPRC, APLN, HSF2BP, UCP2, DIRAS3, HLA-F, IL10RA, HLA-C, RPS6KA1, GDAP1L1, GPSM3, CHGB, TLCD3B, MARVELD1, PKIB, BTBD17, LYZ, GRIA4, GRB14, S100A11, CYTL1, MRGPRF

Column: Table1.XLSX-Sheet1-Supplementary_Table_1_Differential_expressed_EMT-related_genes_between_normal_and_LGG_samples
Caption: Click here for additional data file
Genes (102): PHLDA2, HOOK1, HAVCR2, HPSE, MYCN, RGS3, PITPNM3, NOG, NES, TGFBR1, EDNRA, FBP1, PROX1, HK2, MICALL2, ZNF217, IL17RD, CD24, LMNB1, ELK3, HIC1, MTHFD2, SMAD9, BIRC5, NTN1, SFTPC, NOTCH1, DNAJB6, VANGL1, TPBG, FST, MYBL2, VSIG4, BDNF, LEFTY1, CD44, SOX3, EZH2, SMAD2, POMC, LGR5, FOXM1, BMP2, PAG1, AR, HAS2, TIPE2, IL6, TNF, F2R, FZD2, GREM1, TP53INP1, HGF, CDK3, GPC3, STC2, MICAL2, IKBKG, FGF9, FHL2, CCR5, IRF8, COL8A2, TIMP3, MARVELD3, EGFR, OSM, CCL5, VSNL1, SIX1, PKD1, NOX1, CCL3, JAG2, UCHL3, GRIN1, TNC, FBXW7, SFRP2, S100A8, MMP2, SERPINE1, OCLN, UHRF1, CPEB1, TET1, KRT17, MMP14, MYC, RBFOX3, GLRX, TP53, WNT5A, ACTG2, TNXB, FERMT1, SOX4, GLS2, FZD7, ILK, NEDD4L

Column: Table6.XLSX-Sheet1-Supplementary_Table_6_Driver_genes_for_DNA_methylation_between_samples_with_C1_and_C2
Caption: Click here for additional data file
Genes (541): PAK1, UBB, YDJC, PHLDA1, RGN, GPR37, PTDSS1, CD58, DUSP23, PLAT, LRRFIP1, BBOX1, KLF5, B3GNT7, C6orf132, ACADS, GPC5, CYP27A1, CPA2, SLC16A11, NR1I2, GPR65, SLA2, PTGR1, ARSG, LRRC34, RHCG, DRAM1, SMPDL3B, ABRACL, MARVELD1, SPEF2, CYB5R2, NEK6, CLYBL, NAAA, CDK6, KLHDC9, PAMR1, IQSEC1, FBXO6, ZDHHC1, MPP4, KBTBD12, SCD5, GBP4, SLC35G2, MCF2L, SERPINB1, VSX1, MARVELD2, BANK1, PACSIN3, TTC7A, CRACR2A, IQGAP1, MR1, HMGCS2, RBM43, CPNE8, TMEM61, PRODH, PDE7B, PABPC4L, DCHS1, ACOT11, SACK1D, NUP210, SMS, ACKR3, HCAR1, ZAR1, FES, FBLN1, EPHX3, ZNF883, ENTPD2, TCEA3, PDGFA, PLAAT3, TXLNB, RDM1, PADI2, NT5DC2, FAM124B, STARD13, FBXO47, KCNE4, CDCA2, IFT122, EPHX2, TTR, TOM1L1, METTL24, IL17RC, TRIL, CFAP91, ADAMTS5, KIF16B, FAM221A, TTC24, SALL3, CHAF1B, AOPEP, ASB4, IGFBPL1, HVCN1, IL20RA, TMEM51, LGALS8, NPEPL1, PROM1, TRAF5, USP4, SLC12A8, HSBP1L1, APOBEC3G, FAM180B, TMEM165, GNB3, GSTM5, STAT5A, ME1, ATXN10, SERPING1, KIAA0040, ZIC2, EXOSC10, FOXO1, ARHGEF19, DMRTA2, FHL3, SLC13A3, TCF19, SPATA6L, TMEM235, SDC4, AIFM2, CHRNA9, PHLDB1, CPNE4, NFE2L3, ALDH7A1, RASL12, NIPAL2, HLCS, CCDC175, SQLE, CASP4, AMT, ST3GAL4, TRIM61, HTATIP2, ZNF217, MLH3, HRH1, HOXA9, TUSC1, AURKC, HSPB6, PYROXD2, MACC1, DPYSL5, F11R, SPRED2, NOL3, OR5M11, RSPH9, ADTRP, CD63, PTPN13, SP100, SLC28A1, CFLAR, CASP6, TIPIN, FAIM, ACOT2, ABCA5, FIBIN, C8orf88, SRGAP2, PLOD2, FBXO4, DLK2, TAGLN2, PIPOX, AQP5, MMP21, PPP1R36, ERBB2, CPQ, NFATC4, COG7, NAALAD2, USP2, GPNMB, RASSF10, MT3, CITED4, PDSS1, BMP7, SMIM10, RHOD, CCDC152, RILP, TMEM168, TGIF2LX, GPR12, MFRP, GBP3, POPDC3, SH2D4A, KIAA1614, EVA1C, TMEM150C, GMPR, LOXL4, SMIM3, EYA2, H3C8, CCND2, DRC1, HMSD, ITPRIPL1, GCFC2, MEGF10, CARD16, AOX1, MDK, GPR3, MRAP2, SLC43A3, SATB2, SNX10, PRR18, CENPV, ZFAND4, H4C16, SERPINF1, PHF11, NUDT5, FBXO27, FGFRL1, NSUN7, QPCT, SLC6A9, NACC2, AK4, LIMD1, CD9, CASP1, TMEM88, RBM24, CLDN4, MSN, LENG9, SWAP70, THBS4, SPIDR, CRYZ, SLC43A2, PRDX1, FCHSD1, NINL, LYPD1, ARC, CABP7, P2RY1, PDPN, ZNF334, KLHDC8A, CAPG, NOL4L, GUCA1A, MSI2, LTBR, GRB14, ALG1, ZNF492, ADAM28, ADCY1, POLR1D, TTC23, PICK1, LMO3, RASGRP2, SSH3, C1QTNF4, ADAM19, TCF7, MAGEA1, AFAP1L1, MAGI2, TYRP1, LGALS3, SLC7A8, FGF1, SPRY4, AGK, TUBB2A, SOCS2, MGST2, C2CD4D, SH3BGR, QNG1, BHLHE40, PPP1R1C, MAPK8IP3, DEDD2, STPG1, LMO2, PRICKLE3, MAOB, P3H4, IL13RA2, PTMA, IPMK, KCTD10, MDFIC, CLDN10, ATP1A2, DERL3, CHI3L1, DBX2, FAM222A, CLIC1, TTC39B, INTU, ANXA5, SLC15A3, SHROOM3, SLC2A10, HPN, NES, EYA4, DBI, OSBPL1A, IGSF9, CRYGC, FUCA2, F3, FLNC, RGMA, LGALS1, SLC24A5, LIPC, ZDHHC13, MYD88, SALL4, TRANK1, CHST14, DPP7, GRB10, SEMA3E, CHRNB4, SCG5, TULP1, HSPA2, CMTM5, POGLUT3, RFX8, NQO1, SLC1A3, FMOD, EPHA5, DTHD1, ULBP3, EML2, GLMP, SERPINB6, RGS22, B3GNT9, EMP3, CES1, TPPP3, ZNF329, MCAM, CA5B, PARVB, IL17B, GPRASP3, CRYGD, SLFN12, MYO7B, FAM110C, DEGS1, LITAF, ITGBL1, SLC25A45, TMPRSS3, NIPSNAP3A, MEOX2, UCHL1, CTF1, MMP11, PPM1M, TGIF1, CDKL2, HDAC7, FRMD4B, KLF11, APOL1, COL5A2, EFS, AP1S3, LLGL2, CCDC184, C1QL1, TRIP6, KATNIP, PLCG1, CCDC8, PNPLA4, RAB34, SNAI1, CLSTN1, ARL9, STING1, ADORA1, DDB2, FKBP5, GALC, CARHSP1, MMP14, SLC22A15, BRSK1, IFNGR2, MAP1LC3A, ATP13A5, ADRB1, LDHC, ARX, EFEMP2, GPX7, GPR156, MTTP, EGFR, RARRES1, ZNF556, HPDL, RNLS, HPX, NTMT2, AGBL2, AKT1, DKK3, NME3, OLFML2A, EMILIN3, KISS1, RRM2B, RGS16, RUSC1, HSPB1, MT1E, GLI3, TYRO3, SLC7A11, TSPAN11, KCNIP1, TMEFF2, CPA5, STAT6, CASP8, RAB32, TNFRSF19, SLC25A20, ACCS, CD151, JAG1, PLLP, LFNG, LMNA, HDHD3, SSH1, DUSP6, PKIB, MYO15A, AEBP1, FERMT1, PABPC3, LATS2, ARAP3, NR2E1, SP140L, CEP41, PTK2B, VRK2, PCBD1, CMYA5, TOB1, IMPACT, MAP1LC3C, PYGL, FKBP9, ACSS3, PLSCR4, MT1A, CIMIP2C, KIAA0586, GHDC, SPATA6, GALM, MT1M, VILL, MAP10, PLAAT1, BEST4, RORB, MYL12A, STK32B, ECHDC2, FBXO17, ZC3HAV1L, RAB3D, CD40, MYBPHL, SPRING1, STEAP3, WNT16, LGI1, CAPN12, SRPX2, BMAL1, LDHA, S100A16, SPON2, NPR2, ZIC5, COL9A2, MRI1, RAP1GAP, ANXA2, NMNAT3, HAAO, AKR7A3, GALNT10, NMI, XAF1, OCIAD2

Column: Table5.XLSX-Sheet1-Supplementary_Table_5_Differentially_mutated_genes_between_samples_with_C1_and_C2
Caption: Click here for additional data file
Genes (260): GABRD, ADAMTSL3, TYK2, GLRB, GABRA1, SLC13A1, USP6, TXNDC2, TIAM2, MECOM, DGKD, SPEG, ATP10B, FBN2, SPOP, AMBRA1, CFAP52, NLRP8, PPIP5K2, MYOCD, CD22, SPTBN2, LTA4H, DYSF, CREBBP, SCN3A, KCNJ2, LRP2, CDH17, PPM1D, RNF43, DISP1, UTRN, MYF5, CACNA1D, ST3GAL6, RIMBP2, UGT2A3, GABRB2, ABCA7, FCRL5, IDH1, CUL9, MUC17, DSCAM, ADAMTS3, USP24, BRD3, MNDA, CD209, KIAA0232, SERPINB7, SMG1, PLXNA2, HJURP, NLRP11, MED1, USP20, ATP13A3, LAMA1, UGT1A8, ENPEP, NMBR, AOX1, TRIML2, COL14A1, SLCO3A1, KDM7A, MAST1, F8, CR2, PKHD1, MCC, BRAF, SLC26A3, OR5M3, PRX, MKI67, COL6A3, EXPH5, UGT2A1, DCLK3, SLC35F5, ADAM2, ABCC11, COL22A1, PTPRM, ATP1A2, NF1, KMT2A, MTCL1, SLC30A5, SHKBP1, PDGFRA, ENGASE, ALPK3, ARHGAP36, H3-3A, ABCA4, PTEN, RIMS1, CARMIL1, SEMA3E, PCDHGA5, SLC35F3, PLCG1, ATF7IP2, PLCE1, FAM47C, DYNC2H1, GRK3, PGR, ADGRG2, IL1RAPL2, CUL4B, TNFSF14, SPATA31A1, PTPRH, MX2, PLXNA4, ZNF385B, ABLIM3, DCHS2, HLA-DRA, ADGRG4, CACNA1E, DHX30, DSC3, ADAMTS15, PTCHD4, DCAF12L1, AFM, CIC, FLG, SLC6A4, SPTB, ZNF770, IGF2R, EEF1A1, PCDH11X, PCDHB9, AMOTL1, VPS16, FLG2, PTPRC, CSN3, MGAT4C, INTS6L, RYR2, DHX38, FLT4, GUCY2C, RECK, CCDC30, IGFN1, EGFR, CDH18, ARHGEF6, ULBP3, MRGPRX1, ADAM28, MYH13, PCDHA7, RIMS2, RB1, HYCC2, AGBL5, OPN4, CDH12, FZD9, OR2G2, DNAH11, ABCA3, SNX31, PCLO, SCN10A, L3MBTL2, NLRP1, TTN, PCDHA1, MAP7D2, LTBP1, TEK, CCDC148, AK7, UGT2B4, G6PC1, FUBP1, ARHGAP26, PDE11A, KEL, DHX35, ADAMTS2, IPO9, NOTCH1, KCNS3, TRIML1, TMEM132D, FAM47B, SLC4A3, MAU2, TANC2, MED13L, RGN, SRBD1, PEAR1, ZNF560, SLC12A9, AMPD2, RANBP17, SLC13A2, SLC9A7, TUBGCP2, ASTN1, NPAP1, MYH2, ZNF609, SETD2, PLG, PLXNA3, SORT1, MAGEE1, TMEM252, CDH1, CACNA1B, CELSR1, ACVRL1, FAM135B, ZNF331, RP1, ADAMTS16, ZNF521, SLC22A10, CARD11, CEP128, HECW1, TUBA3C, ABCA5, DMBT1, RBMY1E, FHOD3, VDAC3, HCN1, SACS, IGF1R, KCNA5, AHNAK2, HEPHL1, MED12, PTPN11, PHEX, LAMB1, FLNC, NEBL, PDZRN4, RERE, AGAP4, TFAP2D, KIF2B, LILRB2

Column: Table3.XLSX-Sheet1-Supplementary_Table_3_DEGs_between_samples_with_C1_and_C2
Caption: Click here for additional data file
Genes (1629): HLA-DOA, CTF1, LOXL1, SCIMP, PI3, RGS1, NEFM, TNFSF8, CARTPT, TSFM, FGFRL1, ENTPD2, YPEL4, CTXN3, DOK3, RDH5, HDHD3, MX1, IGF2BP2, LRRC55, FOXJ1, RBMS1, DGCR6, IL13RA2, INPP5D, WARS1, FAM114A1, CDK5R1, CLEC2B, G0S2, CSTA, PRICKLE3, CRYM, DRC1, LOXL2, CIITA, MFAP4, CCDC40, GRIA4, CDKN2C, FBLN7, VWA3A, CCDC152, MTTP, HRH3, MAL2, MSN, BTN2A2, IBSP, DDN, OPLAH, NCF2, TMCO4, CCN4, GTSE1, ACTA2, SLC15A3, CD69, FXYD5, CYTH4, PRLHR, CAPG, UNC5A, HLA-A, CD248, GNLY, FAM181A, CD44, TMEM220, NDC80, DYNLRB2, LPIN3, PLAU, WDR62, BUB1, RBP4, COL18A1, SYN1, CD300LF, TEAD2, XAF1, TYMP, FES, SMIM18, SERPINB1, IL4I1, FERMT3, SHISAL2B, SLC30A3, ATCAY, FSTL1, MSR1, FLNC, KLHL4, CPNE5, DNAI4, PLD4, FCGR3A, P3H2, PIMREG, DEPDC1B, IL1R1, EID3, CAMK4, SACK1D, PROM1, BCL3, PLEK, VEPH1, CFAP144, CCNB1, PLP2, GJC1, GBP1, CPLX2, KCNK3, FPR3, PIRT, TM4SF1, RYR3, TESPA1, IL18, NAP1L2, LIF, AEBP1, INSM2, CPAMD8, METTL1, TNK2, CREG2, SASH3, ARC, HLA-DPB1, HFE, PARP9, PLAAT5, MRGPRF, STX1B, KIF23, CCL2, HTR2A, IQGAP2, SHOX2, SMIM10L2B, APLNR, SNAP91, SGO1, CST7, HMMR, PBK, SAMSN1, ARL11, NMUR2, HAMP, OAS1, NCAPG, C1orf115, CSF3R, ATF3, C1R, NCAPH, SLC1A5, KCNJ3, ACP5, KHNYN, LTBP2, PSMB9, CNNM1, PAK3, VASN, MS4A6A, RTN1, KCNE4, CCKBR, GABRD, DNALI1, CBLN2, PTPRC, PCED1B, PEAK3, GADD45A, CHRM1, FAM111B, ELFN2, PRAME, CCNO, VAMP8, C1orf162, SLC47A2, COTL1, HIP1R, ADAMTS15, C1QTNF1, NIBAN1, NPM2, FILIP1L, SLC7A10, SHANK2, ADAM12, RBFOX3, ARHGAP11A, CTSC, EMX1, NEK6, PYCARD, RGR, F2RL2, C1QC, GRIN2B, EVI2B, ZMYND10, MSLN, VWF, ALPK3, SNCG, TTR, PIK3R5, LCNL1, IER5L, CA9, ASPM, CDCP1, MEOX2, LAMC1, GLI1, SEMA3E, VOPP1, PLAAT4, OSMR, CSMD1, MMP14, COL2A1, TMEM100, GDPD2, MATN2, GPR183, BACE2, CYP1B1, MARVELD3, INA, TSPYL2, NRSN1, PHYHIP, LAP3, ADM, KIF20A, PLCE1, HGF, ARSI, HAPLN1, RGN, FBLN1, RCOR2, SLC7A3, MARCO, GPR84, H3C6, APBB1IP, TSPAN31, RXFP1, MND1, ESM1, TNFAIP3, CCL8, TPX2, CACNG3, KIF2C, MICB, PKIB, KLK7, XKR8, AMIGO2, BCL2A1, ZFR2, MXRA5, SH2D5, GRIA2, EVA1C, SVOP, JCHAIN, PCDHGA10, GABRB3, ASPN, CRB2, HK2, LRATD2, PHLDA2, PPIC, CDC6, TMT1B, SEZ6L, ANGPTL2, HOXD10, H3C10, CD180, PTPRT, DLGAP3, MCUB, FOXM1, ACTG2, DLL3, TFPI, AMER3, HS3ST3B1, FAM81B, PTPRB, MUC1, HOXD8, PLPPR3, BATF3, S100A10, MAPK15, EFHC2, VIPR2, AFAP1L1, TKTL1, E2F2, FGL2, ITGB2, MCF2L2, TENT5A, OIP5, TGFBI, ETNK2, PHEX, FOXD1, C1RL, LHFPL2, UNC80, RUBCNL, RIPPLY2, OGN, GABRG2, UNC93B1, UBXN10, ANKRD45, HCK, CD53, FGFBP3, PCP4L1, DTX3L, SPEF1, KCNK13, ALDH1A3, DYNLT5, GYG2, KLHDC8A, EEF1AKMT3, CHI3L1, MAN1C1, MT1A, LRRTM4, SKA3, GLMP, CAVIN3, SCN3A, WDR38, ATP6V1G2, SNAI1, BGN, TEAD3, AMZ1, SPP1, RUNX1, SLAMF8, CACNA1I, MORN3, TLR3, FOXD3, ISLR, SPINK8, TUNAR, ADAMTSL4, VCAM1, CDK4, HLA-DMB, MT1H, CP, LGALS3BP, CYBB, CD302, TNFRSF14, ELF4, INSYN2B, TGFB2, CEP55, SLC49A3, PNCK, TACC3, ITGAL, SLA, IL2RG, TMEM196, SMIM43, BATF2, RAD51AP1, UBE2QL1, MAP7D2, POSTN, WWTR1, CCDC8, ORC1, CFAP43, LILRA2, CAMSAP3, PCLAF, C3AR1, COL9A3, LATS2, PROS1, HTR2C, CDK1, CHRNB2, FAM110B, QNG1, AQP5, GPR3, PAK5, CD300A, GPX8, GJD2, RASL10A, HOXA5, APOBEC3G, SHISAL1, TAFA2, HDAC4, S100A9, SCN7A, SEMA3A, DNAH9, GRIK2, TMEM151B, SFRP2, CACNA1B, ARHGAP44, JPH3, PPP1R3B, SEC61G, ESPL1, CD274, BMP2, SSC5D, RCAN3, NUF2, OASL, RPL39L, BTBD17, GINS2, SIRPB2, CENPE, SLC17A6, HIPK4, HLA-DRB1, CXCL10, DDIAS, SAMD9, CHRNA4, SP140L, DMRTA2, SEMA3F, CLEC2L, CD101, GAP43, KCNE5, TUBB6, DPY19L1, MCM10, FAM20A, CASP1, CST3, SLC44A3, B3GNT5, CAVIN1, CFAP300, PTPN6, CDC20, SOHLH1, FANCI, ABCC8, CDHR1, PYGM, IGFBP7, NCF1, CLEC4F, NEFH, VAV1, EPHB6, PID1, CDK6, SPRY1, PTX3, KCNS2, SSTR2, CTSK, PSD, GJB2, FNDC3B, FLNA, CD48, ITPKC, SERPINI1, SHANK1, HPCAL4, ARHGAP9, MRC2, ALOX15B, B2M, TEX26, LY96, COL1A2, FAM20C, HACD4, EXO1, ITGB4, SMPD3, SIGLEC14, PDE2A, XRCC2, VSNL1, CHST8, SPA17, CHRM4, POPDC1, ANKRD22, EPCIP, IQGAP3, CCNA2, ABI3, SLC27A3, PTGER4, HLA-DRB5, GALM, SLC11A1, CAPSL, ANXA5, FERMT1, CCNB2, LILRA4, ANTXR2, IL20RA, LILRB4, CARD16, STAC, CD4, GPNMB, DNM1, ADAMTS1, SERPINB8, ABCC3, S100A3, LAMC3, CASP4, CASKIN1, S100A11, LRRC2, CD276, NPAS4, CHI3L2, NID2, MOXD1, CA2, BATF, ST14, TC2N, GRP, SNAP25, ACTL6B, SYNC, PRF1, CTSS, TLR10, UNC79, FCER1G, IFI44L, ZC3HAV1L, NFKBIZ, ITPRIPL1, CELF4, CD151, SMOC1, FMOD, IQSEC3, LTBP1, CBLN1, NMNAT2, FBLIM1, MDFIC, DIRAS3, TIPE2, LRTM2, RIMS3, NALF1, STXBP1, BCAT1, NR2E1, SLC8A2, F13A1, OSM, COL27A1, HLA-DQA1, CPEB3, COLEC12, ARHGDIB, YBX3, IGFBP2, OLFML2A, ICAM5, SLC1A6, ARHGAP25, GBP4, ETNPPL, HTR1A, CALY, HSPB1, PTTG1, HLA-G, RASGRF1, SLC37A2, RHOJ, RARRES1, FGFBP2, S100A8, OTX1, THBS4, DEPP1, CHGB, C6orf118, FABP5, STXBP2, SLC60A1, GPR22, BRINP1, IGFBP5, DUSP6, HLA-C, EMB, SYNGR3, FHDC1, ADAM28, PTPN5, MYOF, CBR1, GPR65, TOM1L1, PIK3AP1, ANKRD55, MDK, HOXB7, RAC2, ZMAT4, EPHA2, STAT1, RHOC, RRM2, NPC2, PDLIM3, ANGPT2, MORN5, TCIM, HLA-DQA2, SMC4, DLGAP2, LGI4, GABRA1, DNAJC22, HOPX, CASP6, FZD1, GSAP, IL13RA1, C6orf15, RNASE3, BTK, TNFRSF1A, CLEC18B, HSF4, GRB14, MYO5C, THBS1, SLC7A14, SIGLEC9, DAPL1, OLR1, IL6, ZBTB42, LILRB1, SRRM3, NCKAP1L, TUBA1C, FKBP5, FSTL5, RBM47, RIMS2, CCR1, SULT4A1, NEUROD6, CLIC1, GAPT, TAGLN2, SLC13A4, PDLIM1, RUNX3, ARHGAP18, MAOB, IFITM10, NPNT, PCSK2, LCP2, ASIC1, IGFBP3, KRT222, FABP7, CA10, S100A13, CDC25C, TWIST1, KLRC2, KCNJ9, EMP1, AQP1, UNC13A, LAMB1, CNTNAP2, HMGCLL1, SPHK1, HCST, AURKA, ALPK1, CRYZ, IFI44, ARHGDIG, TNFRSF1B, LXN, SHROOM3, SLC25A24, COL6A2, SLC12A7, TROAP, FHL3, PTGFRN, TNFRSF19, PODNL1, SIGLEC10, SLN, TCEA3, ADAMTS7, CYP27B1, FAM133A, PRKCB, CACNA2D3, HLA-F, ZDHHC22, PDIA4, OLFML3, FOSL2, TIFA, SLC17A7, LRAT, OTOS, DPEP1, CLCF1, REEP4, PTPRN, TFEC, AJAP1, CELF3, ENPEP, CA4, STEAP3, GIMAP2, VWA1, TSPO, HSPG2, HOXC10, BST1, PLK1, MAPK8IP2, SFRP4, DCTD, KHDRBS2, LY86, CXCL11, TPPP3, GLP1R, LTF, IQGAP1, VIP, SULF1, GLRA3, EYA2, ITGA7, ARAP3, CLIC6, KIAA0040, UBD, KCNIP3, EFEMP1, C3orf80, TEKT1, SUSD2, POC1A, GNG13, CALHM6, FAM13C, ADAMTS14, PLA2G5, HOXC4, RTP5, MYO16, H2BC12, FAM81A, MGARP, APLN, CFAP96, STMN2, RAB3A, GNGT2, PCDHGA3, COL15A1, S100A6, C4B, GABRA4, MX2, CCN1, TMEM271, DLGAP5, PWWP3B, PLN, CUX2, GMPR, DGKK, C1orf54, MYH7, TBR1, OLFML1, MS4A4A, RSPH4A, DDIT4L, PPP2R2C, SPON2, C3, MKI67, TNR, SLC2A10, PRSS23, RDH10, KCNT1, CD109, TRH, CFI, KIF14, CIMAP1B, SERINC2, RTN4R, WFIKKN2, GDA, NRGN, MYL12A, CD2, LILRA1, CRISPLD1, CNPY1, CYTL1, ZDHHC23, CD52, PRR29, FCGR1A, TXLNB, NCR3LG1, CHODL, GRIN3A, SLFN12, PIPOX, LAMA2, NGB, DRAXIN, IL10RA, SLIT1, THBD, NCOR2, SYT1, LAIR1, MAP1LC3C, SLC12A5, TMEM130, HSPB6, SSTR1, MYBL2, MTMR7, CYBA, DPYD, SYT13, KCNJ11, CMYA5, FAM110C, DNAI7, IFNLR1, COL4A2, LRFN5, EPSTI1, ECE1, FBLN5, ADA2, DEF6, SMIM10, EMILIN2, LCP1, ARHGAP15, ARSJ, CNN1, CAV2, GALNT13, TRIM22, PNMA3, SOCS2, SCRT2, S1PR3, RGS7, EPHB2, RSAD2, HERC5, SCX, PHF24, EHD2, CNTNAP5, DUSP10, IL1RAP, VWC2L, SLC6A11, CAV1, HPCA, PIK3R6, DIRAS2, CFD, SKAP2, PARVG, SLC17A8, CTSZ, CDCA8, PALM3, MAST1, CFAP45, HOXA10, SCN2B, CEBPD, ADGRV1, GNAL, VIM, PIK3CG, PLVAP, LRRC25, RUNDC3A, CLEC7A, ZMYND12, HELZ2, CDCA2, KIFC1, RAB34, C8orf88, FBXL16, TSPOAP1, SERPINA3, S100A2, IFITM3, SELL, COL12A1, PDGFA, SERPING1, LTBR, MEPE, ANXA2R, C11orf87, GCK, TCIRG1, APOL6, SYT4, PDPN, ANGPT1, SFN, SERPINH1, FUCA2, BIRC5, TMEM176B, TEKT2, COL1A1, CCL18, NFATC2, AURKB, SLC7A7, AJUBA, TMEM132D, RAD51, C1QL3, ARHGAP30, TES, GBP3, SDC1, GFRA1, RCAN1, ADARB2, MYT1L, MBNL3, SMIM3, TCF7, NKG7, HTR5A, GGACT, IGSF6, GAD2, FREM2, EN2, MICALL2, GZMA, CLEC5A, FBLN2, FOLR1, COXFA4L2, STC1, CITED1, ITGA3, RBP1, LGR6, CAPS, TRIM38, ARID5A, DLGAP1, STAR, CACNG2, DDR2, SWAP70, PRR36, HECW1, NGFR, TRIM67, CXCL14, ELK3, RBFOX1, TAFA1, C2, HOXB2, MMD2, CPQ, RGS16, HJURP, ATP2B3, PDLIM4, FCGBP, ICAM1, NFE2L3, CHST2, SPN, CRTAC1, CLSPN, FCER1A, CDH18, HSD3B7, IFI6, CENPW, TFCP2L1, SYT16, CXCL9, PRKCG, APOC2, EGFR, MMP24, LYZ, SCN8A, RIBC1, SYN2, LYN, ISG15, GBP2, STAB1, LHX5, FYB1, LGALS3, GDF15, SCN3B, SYP, CCDC92B, SHD, CENPM, GLIPR1, ACE, ROPN1L, DOCK2, WSCD2, MMP9, APOL4, DISP3, TIMP1, KCNJ4, OAS3, SLC6A17, OLFM4, MPPED1, SBSPON, MCAM, GPR17, CDH9, GDAP1L1, NAP1L3, GABRA3, SPC24, SHISA7, DDX60L, CXCL1, IGFN1, COL4A1, ITGA2, ARPC1B, CSDC2, ECHDC2, LGALS1, CHGA, MARVELD1, PNMA5, DTL, GOLT1A, LRRN4CL, PLB1, MILR1, SCGN, CFH, SKA1, OSCAR, PLA2G2C, UNC13C, STX1A, C5AR1, DUSP26, CENPK, RYR2, CTHRC1, MMP2, SLITRK1, TMSB10, RIMS1, SPATA6, TRIM48, SDC4, JPH4, NDNF, TTK, HCLS1, FXYD7, DSCAML1, PDCD1LG2, CCL5, SFRP5, RNASE2, NSG2, EN1, CXCR4, CARMIL2, VEGFA, SYK, PSTPIP2, SCGB1D2, SYT2, CYP27A1, CNTN4, EVC, TMEM179, PVALB, DKK1, CCER2, FKBP10, COL22A1, ASIC4, RAB3C, RNF135, TEAD4, SYTL3, BST2, GRIK1, POGLUT3, RINL, STXBP6, SOCS3, MYT1, SLC25A43, IGF2, ANK1, LRRK2, FZD6, DENND2D, RNASET2, CHD5, TMEM255A, CD86, SPRY4, ZNF217, ALOX5, LAT2, B3GNT7, HOXD9, MTMR11, SERPINF1, WEE1, RAMP3, HMOX1, OAS2, LPCAT2, CPVL, CDCA7L, CHEK2, ACTN1, FAM163B, GNG12, ADGRE5, DUSP5, SEZ6L2, FOSL1, NLRC5, LMO2, SPAG1, LRRC61, EMILIN3, CSMD3, CD14, GCH1, SPOCD1, DOK6, PCOLCE, BCL2L12, DACH2, LMNB1, KCTD16, HTRA3, RNASE6, TLR1, COL8A2, TLR2, CKMT1B, FRRS1L, FRMPD4, COL6A3, MEST, BLACAT1, NFAM1, SERPINE1, CDC45, PNPLA4, ECRG4, CAPN5, PDIA5, LOX, STIL, PNMA6F, CDKN3, COL3A1, FBP1, ACCS, ZYX, ARPP21, ADAM11, WNT7B, DRC9, SOD3, NEUROD2, BSN, RAB36, CPLX1, GRIN1, GAS2L3, NNMT, BUB1B, HAVCR2, CHAF1B, TREM2, CRABP1, STYK1, ITGA5, ELAVL2, TYMS, MET, OLFML2B, CDK2, PNMT, NAMPT, CITED4, MEDAG, KCNS1, NUAK2, CAMKV, SMCP, APOBEC3C, IGFBP4, TSTD1, IFT56, IL9, C7, ADAM33, USH1C, SPMIP6, CFAP90, CAMK1G, GNG5, SLC22A6, CDK5R2, SMIM45, CCR5, ANGPTL4, FZD2, RGS7BP, SPI1, THEMIS2, KCNN4, MELK, INAFM1, CD58, STK40, HPD, THSD4, FBXO41, CFAP52, CD72, MATK, KDELR3, CFAP73, AHR, INHBA, CD37, NOS2, ACSL6, IRF7, PTGS1, SV2B, OLFM3, SLC32A1, C7orf57, MYL9, SLC43A3, TK1, ATP2A3, C1S, TYROBP, LGALS9, NEXN, MGP, KIF4A, NEURL1, UPP1, CFAP77, HLA-DQB1, CD300C, KSR2, KCNC2, CHRNA1, SLC47A1, TLCD3B, MMRN1, CHAD, ASF1B, NTS, CDH22, RAD54L, PDZD4, FAM111A, ACAA2, DOC2A, ARFGEF3, CASP8, MT1M, REPS2, SCIN, RUNX2, STK32B, ZFP36, MAP3K7CL, CXCL8, SERPINA5, CLVS1, TMBIM1, NOG, LAMA4, HLA-B, COL5A2, SERPINA1, CCDC89, FBN3, APOBR, CD74, FAM180B, RFTN1, TENT5B, GABBR1, ALDOC, KCNC1, CKAP2L, DES, H2BC11, FN1, F11R, TMEM176A, AVIL, CPXM2, LAPTM5, SEC24D, RHOD, GRM2, PAMR1, ANXA2, SLC6A7, AIF1, TNFRSF11B, DUSP9, TNC, PSRC1, SP100, PLA2G2A, NEFL, TBXAS1, NMI, LILRB2, KNL1, FTL, CORO6, ARSD, GLIS3, SNX20, RAB32, FKBP9, SYNPR, EPHA10, PTPRR, PLAUR, RAPGEF4, NTNG2, SCG3, SLC16A4, SCN2A, SAA1, CENPF, MS4A7, TRIP13, CFAP157, ARSF, HLA-DPA1, ECT2, NEGR1, PYGL, CSF2RB, PHYHIPL, DEFB119, FRZB, SIGLEC7, TUB, RPS6KA1, SOCS1, ST8SIA3, RARRES2, PRKCE, CEBPA, TTC12, SPRY2, PRAM1, ADPRH, C16orf89, KCNQ5, IFIH1, LASP1NB, IKBIP, EMILIN1, EMP3, BTBD19, CYTIP, ADAM19, SOX8, PARP14, C1QB, RASD2, MFAP2, PHETA2, CEP112, KCNK12, CKMT1A, SLC16A3, ECEL1, KCNIP2, COL8A1, OS9, MYO1F, KLRC3, OCIAD2, JAG1, UBE2C, L1CAM, MEGF11, TMSB4X, IRF1, KCNE3, HCN1, ECM2, GSDMD, TNFRSF12A, TNFAIP2, KLRC4, C20orf204, CENPU, CMTM7, NUSAP1, HSPB7, VAV3, NMNAT3, MMP19, COL14A1, CD163, CNMD, EVA1B, TNNT1, TMEM119, MT1E, HRH1, LUM, SIGLEC1, ATOH8, SHCBP1, PTAFR, GPC3, PPP1R1C, PLBD1, LRRC46, PLK3, PINLYP, CDH6, NEK2, ANKRD35, CD93, HLA-DMA, APOL1, CABP1, XKR7, SRRM4, ZDHHC12, HK3, GMFG, HLA-DQB2, RSPH1, RAB42, COL5A1, ANG, TAGLN3, ALOX5AP, MYD88, TLR7, TGIF1, FGFR3, CLVS2, ARL4C, F3, CCK, SEL1L3, PLAT, CAMK2A, FAS, CPNE9, PCDHGB3, ANXA1, ACSS3, TOP2A, PARP12, LEFTY2, TMEM37, MCF2, VAMP5, TNFAIP6, CALN1, HSF2BP, CELSR3, LGI2, NCF4, FBXO17, SRPX2, KCNV1, CA3, PRMT8, STEAP1, S100A4, CD40, SQOR, LST1, DLEC1, HLA-DRA, CNGA3, RBPMS, LPAR6, C10orf105, CMPK2, FCGR2A, CENPA, ST8SIA4, SNCB, SECTM1, SLC4A10, C1QA, JAK3, GPSM3, DDIT3, CIMAP3, CFAP276, MAP3K20, PLEKHA4, STAT5A, SGSM1, DENND2A, PDGFD, PI4K2B, TRIP6, CHST6, SCRT1, MVP, PACSIN1, UCP2, GABRB2, RASSF9, SAMD9L, RGS4, PLSCR1, FPR1, SOD2, NAPB, LSP1, LTB, EFEMP2, SPHKAP, VSIG4
